Paper: PMC5120146
Gene lists read by software from the paper's tables and supplementary files (Rummagene). Names were converted to human gene symbols, whatever the organism studied; row order is not kept.

Column: fnmol-09-00124.nxml--Name
Caption: activity of this isoform is rather challenging. However, the C-to-U RNA editing mediated by APOBEC-**1**  APOBEC-1 auxiliary proteinsACFCUGBP2GRY-RBPhnRNP C1ABBP-2BAG-4AUX240
Genes (5): A1CF, BAG4, CELF2, DNAJB11, SYNCRIP
